Paper: PMC4605318
Gene lists read by software from the paper's tables and supplementary files (Rummagene). Names were converted to human gene symbols, whatever the organism studied; row order is not kept.

Column: supp_gkv874_nar-01044-x-2015-File010.xls-Sheet1-Supplementary_Table_S8
Caption: SUPPLEMENTARY DATA
Genes (222): ACP2, ACVR1B, AKR1B10, ALDOC, ANKRD37, ANO1, AP3B1, ARAF, ARID5B, ASIC1, ASS1, ATP2B4, ATP6V0A1, B4GALT7, BACC1, BAMBI, BIK, BMP1, BSG, BZW2, C1QL4, CACNA2D2, CANT1, CAPN5, CCDC34, CCNE2, CCNY, CCT6A, CD68, CDA, CDH1, CDH3, CDKN1A, CDR2, CDT1, CHEK1, CHST13, CKMT1A, CKMT1B, CLIC3, CNTNAP2, CPLX1, CPS1, CREB3L2, CRELD1, CST6, CTDSP2, CYP4F12, DDIT4L, DERL1, DICER1, DKK1, DLGAP4, DPAGT1, DUT, EBAG9, ECHS1, EIF6, EML1, EPDR1, F2RL1, FAM120A, FAM167A, FAM20B, FBXO5, FBXW7, FGF19, FKBP1B, FLOT2, FNBP1, FOSL1, FTH1, FTL, G3BP2, GABRD, GAL, GHDC, GM2A, GMPR, GNG7, GRINA, H1-10, HACD1, HBA2, HDGF, HERPUD1, HLA-DMB, HLA-E, HNRNPH3, HPCAL4, HSD17B12, HYOU1, IGFBP2, IL13RA1, ILRUN, IMPA2, JUN, KATNAL1, KCNQ2, KPNA6, LAD1, LAMP2, LAPTM4B, LARP7, LEMD1, LGMN, LMNB1, LRATD2, LRRN2, MAN2B2, MAP2K3, MAP4K1, MAPK3, MATN2, MFGE8, MICB, MMD, MPP1, NASP, NAT10, NCALD, NECAP2, NEDD8, NOS3, NPTN, NR2F1, NT5E, NUDT18, NUP160, OAF, OASL, ODF2, OLFM1, OLFML2A, P4HB, PACSIN1, PCK2, PCOLCE2, PDLIM3, PDLIM7, PDXP, PEX19, PGRMC1, PHLDA1, PIGP, PIGS, PLCG2, PLEKHB1, PLPPR2, PNKD, POGLUT1, POLR2A, PPM1D, PTMS, RAC3, RAD51AP1, RALB, RALGPS1, RASD2, RPS24, RPS29, SCAF11, SCD, SELENON, SEPTIN3, SEPTIN4, SERPINH1, SERPINI1, SESN1, SESN2, SFXN1, SGPP2, SHMT2, SINHCAF, SIRPA, SLC39A11, SMPDL3B, SMYD3, SNCA, SRPRA, ST14, STARD3NL, STK38, STX3, STXBP1, SUMO3, SURF4, SYT7, TACC1, TAF5, TAFA3, TAPBP, TENT5A, TGOLN2, THEM6, TIMP2, TM4SF19, TMC6, TMEM125, TMEM145, TOB1, TPST2, TRIM25, TRIM9, TSPAN7, TSPAN9, TST, UBE2M, UBE4B, UNC5A, UPK1A, VCAN, VGF, WBP2, WFDC3, WNT3A, XBP1, XYLT2, YIPF6, YOD1, ZC3H14, ZMIZ1

Column: supp_gkv874_nar-01044-x-2015-File009.xls-Sheet1-Supplementary_Table_S1
Caption: SUPPLEMENTARY DATA
Genes (317): ABCC2, ABCC5, ABCE1, ACP2, ACVR1B, AGAP3, AHCYL2, AIF1L, AKR1B10, ALDH2, ALDOC, ANGPT2, ANKRD37, ANO1, ANO6, AP3B1, ARAF, ARF3, ARHGAP44, ARID5B, ASB13, ASIC1, ASS1, ATF6, ATP2B4, ATP6V0A1, ATP6V1B2, B4GALT7, BACC1, BAMBI, BIK, BMP1, BRK1, BSG, BZW2, C1QL4, CACNA2D2, CANT1, CAPN5, CATSPER2, CBX1, CCDC34, CCNE2, CCNY, CCT6A, CD68, CDA, CDH1, CDH3, CDKN1A, CDR2, CDT1, CENPF, CHD1, CHEK1, CHST13, CKMT1A, CKMT1B, CLIC3, CNTNAP2, CPLX1, CPS1, CREB3L2, CRELD1, CST6, CTDSP2, CYP4F12, CYP4F22, CYSRT1, DCAKD, DDIT4L, DDX46, DERL1, DICER1, DKK1, DLGAP4, DPAGT1, DPYSL3, DUSP3, DUT, EBAG9, ECHS1, EIF6, EMC1, EML1, EPDR1, EPHA1, F2RL1, FAM120A, FAM167A, FAM20B, FAM234B, FBXO5, FBXW7, FGF19, FGFBP1, FKBP1B, FLOT2, FNBP1, FOSL1, FTH1, FTL, G3BP2, GABRD, GAL, GHDC, GM2A, GMPR, GNG4, GNG7, GPNMB, GRINA, GSDME, H1-10, HACD1, HAT1, HBA2, HDGF, HERC6, HERPUD1, HINT3, HLA-B, HLA-DMB, HLA-DRA, HLA-E, HNRNPH3, HNRNPU, HPCAL4, HSD17B12, HYOU1, ID2, IFI27, IFI6, IGFBP2, IL13RA1, ILRUN, IMPA2, JUN, KATNAL1, KCNQ2, KCTD5, KDM5B, KEAP1, KIF20B, KPNA6, LAD1, LAMP2, LAPTM4B, LARP7, LEMD1, LGMN, LMNB1, LRATD2, LRRN2, MAN2B2, MAOA, MAP2K3, MAP4K1, MAPK3, MATN2, MBNL1, MED24, MFGE8, MICB, MLEC, MMD, MMGT1, MPP1, NASP, NAT10, NCALD, NDRG3, NECAP2, NEDD8, NOS3, NPTN, NR2F1, NSF, NT5E, NUDT18, NUP160, OAF, OASL, ODF2, OLFM1, OLFML2A, P4HA1, P4HB, P4HTM, PACSIN1, PARP12, PCBD1, PCGF6, PCK2, PCOLCE2, PDLIM3, PDLIM7, PDXP, PEX19, PGRMC1, PHLDA1, PIGP, PIGS, PKIA, PLA2G10, PLCG2, PLCH2, PLEKHB1, PLLP, PLOD2, PLOD3, PLPPR2, PNKD, POGLUT1, POLR2A, PPM1D, PSME3, PTGS1, PTMS, RAC3, RAD51AP1, RALB, RALGPS1, RASD2, RCAN2, RCC2, RHOU, RO60, RPL34, RPL6, RPS24, RPS29, RPUSD3, SCAF11, SCD, SELENON, SEPTIN3, SEPTIN4, SERPINH1, SERPINI1, SESN1, SESN2, SFXN1, SGPP2, SGSM1, SHMT2, SINHCAF, SIRPA, SLC18B1, SLC39A11, SLC9A1, SMAP2, SMC2, SMPDL3B, SMYD3, SNCA, SRPRA, SRPX, SSR2, ST14, STARD3NL, STAT1, STK38, STX3, STXBP1, SUMO3, SURF4, SYT7, TACC1, TAF5, TAFA3, TAPBP, TENT5A, TGOLN2, THEM6, TIMP2, TJP3, TM4SF19, TMA7, TMC6, TMED10, TMED9, TMEM125, TMEM145, TMEM151A, TMEM216, TMEM97, TOB1, TOMM34, TP53I3, TPK1, TPRG1L, TPST2, TRIM25, TRIM9, TSPAN7, TSPAN9, TSPYL1, TST, TTPAL, UBE2M, UBE4B, UNC5A, UPK1A, VCAN, VGF, VPS41, WBP2, WFDC3, WNT3A, XBP1, XYLT2, YIPF1, YIPF6, YOD1, ZC3H14, ZMIZ1
